Paper: PMC10860518
Source: Rummagene, which extracts columns of genes from supplementary tables. Genes are given as human symbols even where the study used another organism, and not in the table's order.

Column: nwae022_supplemental_file.pdf-12-Unnamed_1; nwae022_supplemental_file.pdf-13-Unnamed_0
Genes (6): C1QTNF4, CYBA, HMGA1, PCDHB3, SETBP1, ZNF541
